Source: Rummagene, which extracts columns of genes from supplementary tables. Genes are given as human symbols even where the study used another organism, and not in the table's order.

Genes (58): PRDX1 PRICKLE3 PRF1 PRH1 PRDM2 PRKAB1 PPY PPWD1 PRICKLE1 PRKCH SLC66A3 PRCC SLC66A2 PRAM1 PREX1 PRDX3 PRKCQ PRAF2 PRELID1 PPTC7 PREX2 PRIMA1 PRKAB2 PRKAG2 PPP6R3 PRDM16 PRKAR1B PRKCG PRC1 PRDM4 PRDM7 PRKAR2B PPT1 PRDM8 PRELID2 PRAP1 PRKAA1 PRIM1 PRKCSH PREB PRDM15 PRKCD PPRC1 PRICKLE2 PRDX6 PRAMEF10 PRKCA PRKAR1A PRKCI PRDX2 PRCP PRKAR2A PRKACA PRELP PRIM2 PRDX4 PREPL PRDX5
Column: j_biol-2022-0528-S1.pdf-127-PPP6R2
Caption: Supplementary Table 1

Genes (58): PRMT6 PRPF39 PRPS2 PROX1 PRNP PRMT7 PRR22 PRR13 PRR15L PRPS1 PRR14 PRPF3 PRR5 PRPF38B PRRT2 PRRG2 PRMT2 PRPF31 PRODH PROSER3 PRPF38A PRKD1 PROSER1 PROK2 PRPF4 PRPSAP2 PROS1 PRND PRRC2C PRR3 PRMT5 PRPF19 PRKD3 PROM1 PRRG3 PRR11 PRMT9 PRPF6 PRRC1 PRPF18 PROCR PRLR PRKRIP1 PRKG2 PRPSAP1 PRR16 PRRC2A PROCA1 PRPF8 PRR5L PRMT1 PRRG1 PRKDC PRODH2 PRPH PROM2 PRKD2 PROC
Column: j_biol-2022-0528-S1.pdf-128-PRKCZ
Caption: Supplementary Table 1

Genes (58): PSMC3 PSMB6 PSMD13 PSMD4 PSD3 PSEN2 PSMA4 PRSS8 PRX PSMD14 PSD PRSS23 PSMD1 PSMA6 PRSS22 PSIP1 PSMD7 PRTFDC1 PSMB3 PSMB1 PSMC6 PSMB2 PSMD6 PSEN1 PRSS27 PSAT1 PSMD3 PSMB7 PSMB4 PSMC5 PSMB10 PSMC2 PSMB5 PSMC4 PSMC1 PSMD5 PRSS53 PSMD12 PSMA2 PSMA5 PSD4 PRSS16 PSMA1 PRTG PSMA3 PRUNE2 PSAP PRSS3 PSMD2 PRSS21 PRSS1 PSENEN PSMB9 PSMB8 PRRX1 PSMD10 PRRX2 PSKH1
Column: j_biol-2022-0528-S1.pdf-129-PRRT3
Caption: Supplementary Table 1

Genes (58): PTAFR PTGER2 PTCRA PTGFRN PTCD2 PTGIR PSORS1C2 PTGER4 PTDSS1 PTPN1 PTMS PTN PSORS1C1 PTGR1 PTGIS PSPC1 PTCD3 PSMG3 PTCH1 PTH1R PTGES3 PTBP1 PSPH PTK6 PTCHD1 PSME4 PTBP2 PTCHD4 PSTK PTDSS2 PTGER1 PTPDC1 PTOV1 PTCD1 PSTPIP2 PSRC1 PTK2 PTEN PTHLH PSME3 PTP4A2 PTER PTGS2 PTGES PTBP3 PTMA PSMG1 PTGES2 PTGDR PTK7 PTGS1 PTGER3 PSMG2 PTP4A3 PTCH2 PTK2B PTGDS PSME2
Column: j_biol-2022-0528-S1.pdf-130-PSMD8
Caption: Supplementary Table 1

Genes (58): PTPN9 PVR PTPRR PTS PURA PUS1 PTRH1 PTPRZ1 PTTG1IP PTPRO PXYLP1 PTTG1 PTPRG PTPN3 PXMP4 PYGL PUS10 PVRIG PTPRS PTPRF PTPN18 PUS3 PUM1 PXDC1 PYGB PTX3 PURB PTPRD PTPRE PTRH2 PTPN22 PTTG2 PTPRC PTPN7 PUM2 PUSL1 PUF60 PUS7 PTPN2 PTPRU PWP1 PTPRB PTRHD1 PTPN13 PTPRK PXMP2 PWWP2B PTPRT PXDN PUS7L PXK PTPRH PYCR2 PTPN4 PTPRN2 PTPN12 PTPN23 PTPN14
Column: j_biol-2022-0528-S1.pdf-131-PTPN11
Caption: Supplementary Table 1

Genes (57): PYGO1 R3HDM1 QPCT QTRT1 RAB37 RAB25 RAB3A QPRT RAB28 RAB27A RAB38 RAB3GAP1 QSOX2 RAB32 RAB1A QSOX1 RAB21 RAB20 RAB2B RAB11A RAB23 RAB26 RAB11FIP5 PYHIN1 RAB29 PYY RAB12 PYURF RAB14 RAB35 QPCTL RAB15 QKI RAB34 RAB1B QSER1 RAB31 RAB11FIP3 RAB18 RAB33A RAB2A RAB11FIP1 R3HCC1L RAB36 PYGO2 RAB17 RAB11B RAB22A R3HDM2 RAB3D RAB10 RAB30 QRICH2 PYROXD2 RAB11FIP2 RAB13 R3HDM4
Column: j_biol-2022-0528-S1.pdf-132-PYGM
Caption: Supplementary Table 1

Genes (58): RASSF7 RAP1A RASD1 RASGRP2 RARB RASSF1 RANGAP1 RASSF2 RAP1B RASSF4 RANBP3L RASL12 RAPGEF4 RAP2C RAVER2 RASD2 RASSF3 RARA RAP2A RASAL1 RASA4 RASIP1 RASL11A RARRES2 RASGRP3 RAPGEFL1 RAPGEF3 RAPGEF6 RASL10B RB1 PLAAT4 RANBP9 RBBP7 RAPH1 RARS1 RASAL2 RBBP4 RASSF6 RBAK RAX2 RASA1 RAP2B RB1CC1 RASEF RASA3 RASSF5 RAP1GDS1 RASGRF2 RARS2 RAP1GAP RBBP8 RAPGEF1 RAVER1 RARRES1 RASA2 RANGRF RASGRP1 RASGRP4
Column: j_biol-2022-0528-S1.pdf-134-RANBP3
Caption: Supplementary Table 1

Genes (58): RBM3 RBPJ RCAN2 RBPMS2 RBFOX3 RCAN1 RBM12B RBX1 RBM48 RBPMS RBM6 RCBTB2 RC3H2 RBM18 RBFA RBM41 RBSN RBM26 RCBTB1 RCC1 RBM15B RBP5 RBCK1 RBM14 RBM38 RBM28 RBM22 RBM33 RBM5 RBMS2 RBM39 RBMX RBMXL1 RBM4B RBP4 RBM25 RBKS RBMX2 RBL2 RBM17 RBFOX2 RBPJL RBM19 RBM23 RBM42 RBM45 RBM43 RBM12 RBM8A RBP1 RBP7 RCAN3 RBBP9 RBM4 RBMS3 RBMS1 RBP2 RBM10
Column: j_biol-2022-0528-S1.pdf-135-RBBP8NL
Caption: Supplementary Table 1

Genes (58): REEP6 REEP1 REPIN1 RCL1 RET RCHY1 RELB RENBP REC8 RFFL RCOR2 REV3L REV1 REL RCE1 REG1A RCVRN RCOR3 RELA RFC5 RDH10 RECQL REEP2 REG4 RCCD1 RER1 REXO4 RCOR1 RERG REST RFC3 REXO1 RDH14 RDH16 RECQL4 RDH5 RCSD1 RECK RETSAT REEP4 REXO2 RELL2 REPS1 REG1B RFC1 RELT RDH12 RDH13 RFC2 RCN3 RECQL5 RERE REEP3 REM1 RDH11 RFC4 REPS2 REEP5
Column: j_biol-2022-0528-S1.pdf-136-RCC2
Caption: Supplementary Table 1

Genes (58): RHOJ RFX2 RGL1 RGL4 RHOD RGL3 RGPD1 RHBDD3 RFX5 RHOBTB2 RHOB RHOA RHBDF1 RHBDF2 RGPD4 RFXANK RGS1 RIBC1 RFTN2 RGS19 RFWD3 RGS14 RGS2 RHNO1 RFXAP RHPN2 RGS12 RHOQ RGMB RHOT2 RFX3 RGPD5 RGL2 RHEB RHOF RHOG RFX7 RGMA RHOC RHOBTB1 RGS13 RHBDD2 RHOT1 RHBDL1 RGS10 RGCC RFX1 RGS5 RGS16 RFT1 RHPN1 RFTN1 RGS17 RGS18 RGS11 RHBDD1 RGS4 RGS6
Column: j_biol-2022-0528-S1.pdf-137-RFNG
Caption: Supplementary Table 1

Genes (58): RNF149 RNF180 RNFT2 RNF217 RNF144A RNPEPL1 ROBO2 RNF40 RNF167 RNFT1 RNF19A RNF41 RNF25 RNF157 RNF152 RNPS1 RNF24 RNF6 RNF20 RNF150 RNF135 RNF31 ARK2C RNF4 RNF8 RNPEP RNF43 RNF146 RNF38 RNF5 RNF207 RNF186 RNMT RNF14 RNPC3 RNF13 OBI1 RNGTT RNF26 RNF216 RNF2 RNF19B RNF7 RNH1 RNF39 RNF130 RNF138 RNF185 RNF181 RNF44 RNF170 RNF141 RNF168 RNF144B RNLS RNF214 ROBO3 RNF220
Column: j_biol-2022-0528-S1.pdf-139-RNF128
Caption: Supplementary Table 1

Genes (58): RPIA RPL28 RPL10L RPL17 RORA RPL39 RPL22 RP2 RPL18 RPL38 RPAIN RPA2 RPF2 ROR1 RPL27A RPL26L1 RPE RPL37A RPL37 RPL14 ROMO1 ROM1 RPL34 RPL35A ROCK1 RPL19 RORB RPL39L RPAP2 RPL13 RPL21 RPGR RPL10A RPL32 RPL13A RPL24 RPL29 RPL23A ROR2 RPL36AL RPA4 RPL5 RPL31 RPL23 RP9 RPA3 RPL30 RPL4 RPL36 RPL3 RPL27 RPL12 ROGDI ROCK2 RPL11 RORC RPL18A RPF1
Column: j_biol-2022-0528-S1.pdf-140-ROBO4
Caption: Supplementary Table 1

Genes (58): RPS6KA3 RPS15 RPP21 RPS13 RPLP1 RPS2 RPS19BP1 RPL7 RPRD1A RPS3 RPLP2 RPS16 RPS4X RPS6KB1 RPS6KA2 RPL9 RPN2 RPS26 RPP25L RPLP0 RPS6KL1 RPS27A RPP25 RPS19 RPP40 RPS17 RPS27L RPS12 RPS6 RPS27 RPS29 RPL8 RPS10 RPP38 RPRM RPS6KA5 RPS6KA4 RPS6KC1 RPS6KA6 RPS3A RPS24 RPS20 RPS4Y1 RPS9 RPS23 RPRML RPN1 RPS6KA1 RPSA RPS6KB2 RPS15A RPRD2 RPS5 RPS21 RPS28 RPS11 RPS25 RPS14
Column: j_biol-2022-0528-S1.pdf-141-RPL6
Caption: Supplementary Table 1

Genes (58): RSL24D1 RTCA RSRP1 RRAGB RUFY1 RSF1 RRM2 RUFY2 RSPRY1 RTN4IP1 RSAD1 RRP8 RTN4RL2 RRBP1 RSL1D1 RTN4 RRAGC RRAS2 RSBN1 RRAS RPUSD1 RTCB RRP9 RPUSD2 RSPH4A RRAGD RRP7A RSAD2 RRAD RSPO3 RRP12 RTN1 RSU1 RSBN1L RSPH3 RRP36 RPUSD3 RTN2 METTL25B RRAGA RSRC1 RSRC2 RRP1B RRP15 RRM2B RTP4 RTBDN RTKN RREB1 RSPH1 RSPO1 RPUSD4 RRM1 RTEL1 RUFY3 RRS1 RTF1 RTP5
Column: j_biol-2022-0528-S1.pdf-142-RPTOR
Caption: Supplementary Table 1

Genes (58): SAMD3 SAMD4A S100P S100A2 SAMD10 S100A16 RXRG S1PR2 S100A6 SAMD1 S1PR4 SALL4 S1PR3 RWDD2A S100A1 SAAL1 SALL1 S100A9 SAMHD1 RWDD1 RYBP SALL2 SAMD9L RXRA S100A3 RUNDC3A SAMD4B S1PR5 RUSC2 SAMD5 S100A4 SAMD8 S100PBP RUNX2 RYK SAFB SALL3 SAFB2 RWDD2B RUNX3 S100A13 RUNX1 S100A11 SAE1 RUNDC3B SAMM50 S100A8 SAMD14 SAMD11 S1PR1 S100A14 SACM1L RUVBL1 RXRB RYR3 RUVBL2 SAMD9 S100A10
Column: j_biol-2022-0528-S1.pdf-143-RUNDC1
Caption: Supplementary Table 1

Genes (57): SAT2 SCG5 SCGB2A1 SCGB1A1 SCG2 SCFD2 SCD SAR1B SARDH SBSPON SCAF1 SCAND1 SBF2 SART3 SCAP SARAF SBDS SCGN SAP30BP SCARA5 SATB1 SCAPER SBK1 SCG3 SCAF11 SCAMP2 SAYSD1 SAP130 SCARF2 SASH1 SCARA3 SCHIP1 SCAI SASH3 SCAMP1 SCD5 SARNP SAT1 SCARB2 SBNO2 SAP18 SAV1 SC5D SARM1 SAP30L SATB2 SAP30 SCAF4 SAR1A SCARB1 SCARF1 SCAMP5 SAPCD2 SASS6 SARS2 SBF1 SBNO1
Column: j_biol-2022-0528-S1.pdf-144-SAMSN1
Caption: Supplementary Table 1

Genes (58): SCYL2 SDF4 SDHC SCTR SEC23B SCUBE1 SDK2 SCRN2 SEC11A SCN2A SDF2 SCUBE2 SDHAF1 SCNN1B SCML4 SDCBP SCNN1A SCN7A SCYL3 SEC23IP SEC22C SEC14L1 SCPEP1 SCLY SDAD1 SCO2 SCN3B SCML1 SCMH1 SDHB SDS SCNM1 SDC2 SEC22B SCYL1 SCRN1 SCNN1D SCRG1 SCUBE3 SCO1 SDR16C5 SDC3 SCN1B SDF2L1 SDHD SDC4 SEC23A SDC1 SCOC SDSL SEC11C SDK1 SDCBP2 SDCCAG8 SEC22A SDE2 SCP2 SCRN3
Column: j_biol-2022-0528-S1.pdf-145-SCIN
Caption: Supplementary Table 1

Genes (58): SF3B2 SETD9 SERPINF2 SFMBT1 SF3B5 SERPINF1 SETBP1 SF3A1 SESN3 SFT2D2 SFR1 SETDB1 SERPING1 SFRP2 SERPINH1 SFXN5 SETD7 SFT2D3 SF3B3 SETMAR SETDB2 SFN SETD3 SETD4 SGCE SF3B1 SFRP1 SESTD1 SET SERTAD2 SFSWAP SFPQ SFXN4 SFMBT2 SETD1A SEZ6L SGIP1 SFTA2 SFXN3 SESN2 SFXN2 SGCD SETX SGK1 SFRP5 SF1 SGCA SF3B6 SF3B4 SF3A3 SERTAD1 SERTAD3 SERTAD4 SFI1 SFT2D1 SFXN1 SETD2 SFTPD
Column: j_biol-2022-0528-S1.pdf-147-SERPINE2
Caption: Supplementary Table 1

Genes (58): SGTB SH3BGR SH3PXD2A SHBG SHISA3 SHH SHANK2 SHCBP1 SHKBP1 MNMIP1 SH3PXD2B SH2D3A SH2B2 SH3GL2 SGTA SHARPIN SHC1 SH2D3C SH2D1A SH3D19 SH3BP5 SHISA2 SHISA5 SH3TC1 SHF SHMT2 SH3BP1 SH3GLB2 SHOC2 SH3BGRL3 SH2D2A SH3GL1 SH3BGRL2 SH3KBP1 SHMT1 SGSM2 SH3BP5L SH2B1 SGPL1 SGPP2 SH3BP4 SHE SH3BP2 SHOX2 SHB SH2D4A SGSM1 SH3GLB1 SGSM3 SHANK3 SGMS2 SHD SH3RF2 SGSH SH3YL1 SHISA4 SHPK SH3RF1
Column: j_biol-2022-0528-S1.pdf-148-SGK2
Caption: Supplementary Table 1

Genes (58): SLAMF1 SIPA1 SKP2 SIPA1L1 SIT1 SIL1 SIM2 SIX2 SLA2 SIRPB1 SKIL SIK2 SIGLEC10 SLAIN1 SIAE SLC10A3 SIGLEC5 SIN3A SIGMAR1 SIRPA SLBP SHROOM3 SIKE1 SIAH2 SIX4 SKAP1 SIGLEC16 SKI SLC11A1 SKA3 SIX5 SIVA1 SHROOM2 SIGLEC15 SIRT6 SIK3 SKA2 SIGLEC1 SLC10A7 SIN3B SLAMF6 SIRT5 SHROOM1 SIAH1 SIGLEC8 SKP1 SIRT1 SIX3 SIK1 SIPA1L2 SIRT2 SIMC1 SIGLEC9 SIDT1 SKAP2 SIPA1L3 SHQ1 SKIC2
Column: j_biol-2022-0528-S1.pdf-149-SHPRH
Caption: Supplementary Table 1

Genes (58): SLC25A32 SLC35A4 SLC2A11 SLC25A23 SLC30A1 SLC30A4 SLC30A3 SLC25A38 SLC25A46 SLC29A1 SLC29A2 SLC26A6 SLC25A37 SLC26A2 SLC25A4 SLC25A3 SLC25A29 SLC2A9 SLC2A1 SLC25A40 SLC31A2 SLC25A39 SLC25A5 SLC28A3 SLC25A43 SLC26A3 SLC35A1 SLC27A1 SLC2A4RG SLC30A5 SLC25A51 SLC2A6 SLC25A30 SLC25A34 SLC26A11 SLC25A26 SLC30A7 SLC25A45 SLC2A10 SLC25A25 SLC25A35 SLC2A8 SLC27A5 SLC25A36 SLC33A1 SLC35A5 SLC30A9 SLC25A28 SLC27A3 SLC26A9 SLC2A5 SLC25A27 SLC25A48 SLC2A12 SLC30A6 SLC25A24 SLC35A3 SLC25A42
Column: j_biol-2022-0528-S1.pdf-151-SLC25A22
Caption: Supplementary Table 1

Genes (58): SLC35D1 SLC39A1 SLC39A4 SLC35C1 SLC39A11 SLC35F6 SLC41A3 SLC38A11 SLC37A3 SLC39A5 SLC43A1 SLC36A4 SLC48A1 SLC39A14 SLC35B3 SLC35F1 SLC44A2 SLC39A9 SLC43A3 SLC44A1 SLC45A4 SLC35G2 SLC3A2 SLC38A9 SLC37A1 SLC44A3 SLC39A6 SLC38A10 SLC38A6 SLC35E3 SLC38A1 SLC35D3 SLC46A3 SLC44A4 SLC46A2 SLC43A2 SLC40A1 SLC35F2 SLC3A1 SLC35H1 SLC35F5 SLC41A2 SLC36A1 SLC37A4 SLC35B2 SLC39A7 SLC45A3 SLC35B4 SLC39A3 SLC39A8 SLC46A1 SLC35E1 SLC38A2 SLC38A5 SLC41A1 SLC38A7 SLC35D2 SLC47A1
Column: j_biol-2022-0528-S1.pdf-152-SLC35B1
Caption: Supplementary Table 1

Genes (58): SLC9A1 SLC4A7 SLC8A1 SLC4A3 SLC9A6 SLC6A8 NHERF2 SLC7A8 SLC9A3 SLC9B2 SLC6A9 SLC7A6OS SLC6A20 SLC6A6 SLC7A9 SLC8A2 SLC9A9 SLC6A14 SLCO2A1 SLC7A7 SLC5A3 SLC5A6 SLC5A9 SLC9A8 SLFN5 SLC8B1 SLC5A5 SLC7A1 SLFN12 SLC52A1 SLC6A16 SLC4A8 SLC7A10 SLC6A2 SLC7A4 SLC4A4 SLC9A7 SLC7A11 SLCO4C1 SLC6A19 NHERF1 SLCO4A1 SLCO2B1 SLFN13 SLC7A2 SLC5A8 SLC51B SLC7A6 SLC6A1 SLC52A2 SLC9A2 SLC5A4 SLC4A2 SLC5A1 SLC6A11 SLC7A5 SLC52A3 SLC7A14
Column: j_biol-2022-0528-S1.pdf-153-SLC4A11
Caption: Supplementary Table 1

Genes (58): SNAP47 SNRPA1 SNRNP35 SNRPB SMPDL3B SMU1 SMYD4 SMS SNAPC5 SNRNP40 SNRNP27 SNRNP48 SNX12 SNRNP25 SMUG1 SNN SNX13 SMTN SNF8 SNRPE SNCAIP SNW1 SMPD4 SNTB2 SNRPG SNAP29 SNTA1 SNRPN SNAP91 SNAP23 SNX10 SNRNP200 SNRNP70 SNRPC SNAPC1 SNRPB2 SNAP25 SMYD1 SMPD3 SNTB1 SMYD2 SNRPD3 SMYD3 SNAPC2 SNRPA SNRK SNAPIN SMYD5 SNRPD2 SMPX SNAI2 SNX11 SNUPN SNRPD1 SNX1 SNRPF SNAPC4 SNCG
Column: j_biol-2022-0528-S1.pdf-155-SMPD2
Caption: Supplementary Table 1

Genes (58): SOCS7 SOX21 SOX11 SP100 SOBP SOCS4 SOX5 SOX4 SOX6 SNX19 SORCS2 SNX24 SNX17 SORBS1 SOSTDC1 SNX20 SOD2 SOCS2 SNX6 SNX32 SORD SNX16 SNX3 SOD3 SNX7 MTCL2 SNX9 SNX33 SNX27 SNX5 SNX18 SOCS1 SNX29 SOX10 SOX13 SOX9 SOWAHA SOCS6 SORL1 SOX8 SON SOX18 SNX25 SNX8 SORT1 SNX22 SNX21 SORBS3 SOS1 SOS2 SOWAHC SOX17 SNX2 SOD1 SOCS5 SP1 SOCS3 SOX15
Column: j_biol-2022-0528-S1.pdf-156-SNX14
Caption: Supplementary Table 1

Genes (58): SPC25 SPATA2L SPATC1L SPINK1 SPIN4 SPATA13 SPG7 SPEN SPCS1 SPG21 SPOCD1 SPECC1 SPA17 SPATS2L SPAG5 SPI1 AFG2B SPAG9 SPATA7 SPINT1 SPAG16 SPIRE2 SPAST SP6 SPACA3 SPDL1 SPECC1L SPNS3 SPON1 SPDEF SPATA33 SP2 SPIN1 SPATA25 SPHK2 SP3 SPAG1 SPINK4 SPARCL1 SPIRE1 SPATA2 SPAG8 SPOCK2 SPATA6 SPOCK1 SPG11 SPATA22 SPCS2 SP140 SPATA20 SP4 SPCS3 SPC24 SPATS2 SPINK5 SP5 SPARC SPINT2
Column: j_biol-2022-0528-S1.pdf-157-SP110
Caption: Supplementary Table 1

Genes (58): SPRR1B SPRYD3 SPTSSA SRMS SPRR3 SPRED2 SPRY4 SPTBN1 SPRY2 SPTY2D1 SPRY1 SREK1IP1 SPTBN5 SRGAP1 SRCAP SRM SPR SPRYD4 SRA1 SRP19 SPPL3 SREK1 SRGAP3 SPSB3 SQSTM1 SPRR1A SPTBN2 SRI SRGAP2 SPTLC2 SRC SPOP SPSB1 SRFBP1 SRP68 SRP9 SPTA1 SRF SRP72 SPTBN4 SRD5A1 SRP14 SREBF1 SRPK1 SRGN SQLE SPRED1 SPTLC1 SPPL2A SPRY3 SREBF2 SPPL2B SRPK2 SPP1 SRP54 SPTLC3 SPRR4 SPRTN
Column: j_biol-2022-0528-S1.pdf-158-SPON2
Caption: Supplementary Table 1

Genes (58): STAP2 STK11 STK36 STARD5 STC2 STIM2 STK40 STK24 STK25 STAT2 STAT4 STARD7 STK10 STK39 STAM STARD3NL STOM WHR1 STARD13 STK26 STK17B STAU1 STOML1 STAMBPL1 STAT6 STAU2 STK35 STAT5B STAM2 STAT3 STK32B STIM1 STARD10 STAG2 STAT1 STAP1 STIP1 STAG1 STIL STK38L STARD4 STAT5A STK38 STC1 STK33 STK17A STMN2 STK3 STEAP2 STK11IP STK31 STK16 STOML2 STAMBP STARD8 STEAP4 STEAP3 STK4
Column: j_biol-2022-0528-S1.pdf-160-STAB1
Caption: Supplementary Table 1

Genes (58): SUPT16H STX12 SUPT20H SUN2 STXBP3 STX11 SULT1E1 STX4 STXBP5 STRC SUGP2 STRADA STX3 SUGCT STX2 STT3A SULT1A1 STX8 STX19 STRN4 STON2 SULT1A2 SUCO SUGT1 STX6 STYK1 STRN STYXL1 SUOX SULT1C4 SULT2B1 STT3B SUB1 STUB1 STXBP6 STX16 STXBP2 STOX2 SUMO2 STX5 SUCLG1 STX10 STX17 SUDS3 STRIP1 SULF1 SUMO4 STRAP STX1A SUMF1 SUMF2 STRN3 STRADB STXBP1 SUMO3 SULF2 SUCLG2 STS
Column: j_biol-2022-0528-S1.pdf-161-STON1
Caption: Supplementary Table 1

Genes (58): SYT4 SYNJ1 SYTL3 SYNGAP1 SURF2 SWT1 SYNC SUPT5H SYNCRIP SYTL4 SVEP1 SUSD1 SYNJ2 SYNE4 SVIL SYNGR3 SUPV3L1 SYT13 SUSD6 SYT17 SYP SYN3 SUPT7L SYBU SURF1 SYDE1 SYK SYNRG SYS1 SWSAP1 SYNJ2BP SYN2 SYF2 SUSD2 SYNPO SV2B SURF6 SYNE3 SYCP2 SUPT6H SYT11 SUV39H1 SYTL1 SYPL2 SYNE1 SWAP70 SYT1 SUPT4H1 SYT7 SURF4 SYNGR2 SYNGR4 SUZ12 SV2A SYMPK SYNM SYNPO2 SYTL2
Column: j_biol-2022-0528-S1.pdf-162-SUPT3H
Caption: Supplementary Table 1

Genes (58): TAF6 TAF13 TARDBP TACR2 TADA2A TAB1 TAF1D TAF6L TADA1 TAS2R5 TAS2R50 TALDO1 TAF2 TAOK2 TANK TAF1A TAF8 TAS2R43 TAF7 TANC1 TARBP2 TAS2R3 TARBP1 TAPT1 TANGO2 TACC1 TAGLN2 TAGAP TAF11 TAP1 TARS1 TASP1 TAPBP TACC3 TAS2R13 TARS2 TAF5L TAF1C TAS2R14 SZRD1 TAP2 TAF4 TAF15 TAOK1 TAB3 TAB2 TAF10 SZT2 TATDN1 TADA3 TAF5 TACSTD2 TAGLN TAGLN3 TACC2 TACO1 TAF1B TAF1L
Column: j_biol-2022-0528-S1.pdf-163-SYVN1
Caption: Supplementary Table 1

Genes (57): TBC1D2B FASTKD4 TBL1X TAX1BP3 TBC1D17 TBX19 TBP TBC1D24 TBC1D23 TBKBP1 TBL1XR1 TBX10 TCAIM TBCB TBC1D13 TBC1D22B TBXAS1 TBC1D4 TBL3 TBC1D25 TCEA1 TBCD TBCA TCAP TBC1D16 TAX1BP1 TCAF1 TCEA3 TBC1D10B TBPL1 TBC1D9B TBCK TBCE TBK1 TBC1D10A TBL2 TBX3 TATDN3 TBC1D32 TBC1D15 TBCEL TBC1D7 TBC1D22A TBC1D10C TBC1D5 TC2N TBXA2R TBC1D2 TCEAL2 TBC1D9 TBC1D14 TBC1D19 TBC1D31 TBX2 FYRD1 TCEA2 TBC1D20
Column: j_biol-2022-0528-S1.pdf-164-TATDN2
Caption: Supplementary Table 1

Genes (58): TCERG1 TEAD4 TCF21 TCP11L1 TEF TCTN2 TDRD3 TEK TECR TELO2 TERF1 TECPR2 TCIRG1 TDRP TESK1 TCF12 TEAD2 TESC TCEAL7 TCF20 TCP11L2 TCN2 TDRD6 TCOF1 TEAD3 TEP1 TCF7L2 TEAD1 TENM3 TCF19 TECPR1 TCTN3 TCFL5 TECTA TDP2 TDRD7 TCF7L1 TDP1 TDRD9 TCF7 TCTA TCEANC2 TCF25 TCP1 TCEAL4 TCHP TES TCTN1 TCF4 TCN1 TCEAL8 TENM1 TERF2 TCP10L TCF15 TERF2IP DYNLT2B TESK2
Column: j_biol-2022-0528-S1.pdf-165-TCEAL3
Caption: Supplementary Table 1

Genes (58): TFPI THEM6 THBS4 TFPT TGIF1 TGFBR3 THBS2 THOC1 THAP5 TEX264 TH TFB1M TFAP4 TGDS TFE3 TFAP2C TFF3 THAP9 TGOLN2 TEX2 THBD THOC2 TGFBR1 TFAM TFAP2A THBS1 TGFA TFF1 TFG TGFB1I1 TFR2 THADA THAP8 TFCP2 TGFBRAP1 TFDP1 THAP1 TGIF2 THAP7 TGM1 TF TGFBI THG1L THAP11 THEM4 THBS3 TFAP2E THAP6 TGM2 TFF2 TGM3 TEX261 TEX30 THNSL2 TFCP2L1 TFB2M TGFBR2 TFIP11
Column: j_biol-2022-0528-S1.pdf-166-TET1
Caption: Supplementary Table 1

Genes (58): TIMP2 TIMM22 TK2 TIMM44 TIMP4 TJP3 TJP2 THUMPD2 THOC6 TIAM2 TK1 TINCR TIAL1 TIMM21 THSD1 THYN1 TIMM10 THRAP3 TINAGL1 TIPRL TIMM8A TICAM2 THY1 TIMM9 TIMP3 TIMMDC1 THSD4 TIFA THUMPD1 THOP1 TIPIN TIGIT TIAM1 TIGD1 THOC5 THRSP TKTL1 TIMM17A TIMELESS TLCD1 TJP1 TINAG TIGD7 TIMM8B THRA TICRR TIMM10B TIGD2 THUMPD3 TJAP1 TIMM50 TKT TIMM17B TIMM23 TIMP1 TIPARP TIE1 TIGD5
Column: j_biol-2022-0528-S1.pdf-167-THOC3
Caption: Supplementary Table 1

Genes (58): TRA2A TOR3A TPSAB1 TOR2A TPH1 TPM3 TPP1 TRA2B TPGS1 TP53I13 TPSD1 TP53I3 TOR1AIP2 TPCN1 TPO TPT1 TPPP TPCN2 TP73 TP53INP1 TRADD TPRN TOR1AIP1 TPR TOX3 TPST2 TOR1A TPD52L2 TP53 TPPP3 TPK1 TP53I11 TP53BP1 TRAF2 TPM1 TPRG1L TPM2 TP53INP2 TOP3A TOR4A TPI1 TPSG1 TOX2 TOP3B TRAF1 TOX TOPBP1 TP53TG3 TPMT TPRA1 TPGS2 TRABD TP53BP2 TOR1B TRAF3 TPRG1 TPP2 TPX2
Column: j_biol-2022-0528-S1.pdf-173-TOP2B
Caption: Supplementary Table 1

Genes (58): TRIM28 TREM1 TRIM15 TRAM1L1 TRAPPC12 TRAFD1 TRAP1 TRIM14 TRIM24 TREML1 TRAPPC6B TRAPPC2 TRAPPC11 TRIM32 TRAPPC10 TRIM26 TRIM22 TRAPPC1 TRIM16 TRIM35 TRIM34 TREH TRAIP TRIM25 TRIB1 TRIM2 TRIM37 TRIM21 TRAPPC2L TRIM27 TRAPPC5 TRAM1 TRAPPC4 TRIM31 TRIB2 TRAPPC6A TRIB3 TRAPPC8 TRAPPC2B TRIM29 TRERF1 TRIM23 TRIM11 TRIL TRIAP1 TREM2 TRAK1 TRAPPC3 TRAM2 TRAPPC9 TRAF6 TRIM33 TRAF5 TRAF3IP2 TRDMT1 TRAK2 TRAF7 TRAF3IP3
Column: j_biol-2022-0528-S1.pdf-174-TRAF3IP1
Caption: Supplementary Table 1

Genes (58): TSGA10 TRUB2 TTC23 TSSK3 TSPO TTC19 TSPAN31 TSC22D2 TSPAN6 TSC2 TSC22D1 TSPAN33 TSR2 TSPAN3 TSPAN32 TTC17 TTC14 TTC1 TSR3 TTC21A TSTD2 TTC21B TSG101 TRUB1 GFUS TSPAN13 TSPAN15 TSPAN1 TSC22D3 TSN TSPAN11 TSEN2 TSEN34 TSPYL4 TSPAN9 TSPYL2 TSPAN8 TSPAN10 TTC16 TSFM TST TSNARE1 TSC22D4 TSNAX TSPAN18 TTC22 TSPAN17 TSEN54 TSHZ2 TSSC4 TSPAN4 TSKU TTC12 TSHZ1 TSPYL1 TSHZ3 TTBK2 TSEN15
Column: j_biol-2022-0528-S1.pdf-176-TRRAP
Caption: Supplementary Table 1

Genes (57): TUBA1A TTLL5 TUB TTR TUBG2 TUFM TULP4 TTC38 TUBG1 TUT1 TTC7A TTC32 TUBE1 TTN TUSC2 TTC33 TTPAL TUBGCP5 TUSC1 TTC3 TUBB4B TUBB2B TUBB6 TULP3 TUBA4A TTYH2 TTC31 TUBB2A TTC4 TUBB TTYH3 TTC9C TUBA8 TUBGCP3 TTLL3 TTLL4 TUBGCP6 IFT70A TTLL7 TUFT1 TTF2 TUBA1B TUBGCP2 TUSC3 TTC39C TUBD1 TTLL10 TTI1 TTC5 TTLL12 SKIC3 TTL TTYH1 TTC27 IFT56 TTK TTLL6
Column: j_biol-2022-0528-S1.pdf-177-TTC25
Caption: Supplementary Table 1

Genes (58): TXNRD1 TXN2 UBE2D4 UAP1L1 UBA6 UBD TYRO3 UBA5 UBE2D2 UBE2A TXNDC15 UBALD2 TYK2 TXNDC12 UBAP2L TYW3 TXNDC11 TXNDC9 POLR1F TWIST1 UBAC2 TXLNB UBE2E1 TXN TXNDC17 TWF2 UBA52 UBASH3B TXNDC5 UBAC1 UBA7 UBALD1 TXNDC16 TXNIP TXNRD2 UBA2 TYMS TWSG1 UBA3 TYSND1 UBA1 UACA TXNL4B UAP1 U2AF1 TXLNA TWF1 UBE2E2 U2AF2 UBB TYW5 TXNL4A UBAP1 TYW1 UBAP2 TYROBP TXNL1 U2SURP
Column: j_biol-2022-0528-S1.pdf-178-TVP23B
Caption: Supplementary Table 1

Genes (58): UFL1 UBTD2 UBL5 UBE2Q1 UBQLNL UBR1 UCP3 UBE3D UBL7 UBE2J1 UBE4A UCK2 UBE2H UBQLN4 UBE2L3 UEVLD UBXN4 UBE2K UBIAD1 UBL4A UBE2O UBXN8 UBE3B UBTF UCK1 UBXN1 UBR2 UCN UBR7 UBE2Z UFC1 UCHL3 UBE2G1 UBLCP1 UBOX5 UBR5 UCHL1 UBE2V2 UBE2L6 UCKL1 UBE2T UCP2 UBP1 UBE2W UBE2G2 UBQLN1 UBFD1 UBE2Q2 UBE2N UCN3 UCHL5 UBR4 UBE4B UBQLN2 UBXN6 UBTD1 UBXN11 UBXN2A
Column: j_biol-2022-0528-S1.pdf-179-UBE2E3
Caption: Supplementary Table 1

Genes (58): USP15 USP28 UTP6 USP10 USP47 USP6NL USH1C USP49 VAMP1 USP9X USP40 USP30 USP2 USP21 VAMP3 VAMP2 USP4 USP42 UVSSA USP34 USP7 USP37 USP32 VAMP4 VANGL1 UXT USP38 UTP23 VAMP5 USP31 USPL1 USP54 USO1 USP14 VAMP7 USP53 VANGL2 USP51 UST USP45 VAC14 USP9Y UTP14A UTP20 UTS2B USP33 UTS2 USP11 VAMP8 UTRN USP5 UTP15 USP26 USP13 USP43 UVRAG USP39 USP8
Column: j_biol-2022-0528-S1.pdf-181-USF2
Caption: Supplementary Table 1

Genes (58): VAV2 VIPR1 VARS1 VDAC1 VNN2 VIM VENTX VAT1L VAT1 VAX2 VNN1 VPS26B VMO1 VKORC1 VEZF1 VAV1 VDR VPREB3 VPS18 VMA21 VAPB VPS25 VPS11 VLDLR VCAM1 VIPR2 VIPAS39 VASH2 VIL1 VEGFB VASN VOPP1 VPS13C VASH1 VPS13D VGLL4 VPS33B VCAN VILL VBP1 VCPIP1 VKORC1L1 VIT VEZT VEGFA VPS26A VPS29 VPS35 VCL VAV3 VMP1 VEGFC VPREB1 VIP VDAC3 VARS2 VCPKMT VPS16
Column: j_biol-2022-0528-S1.pdf-182-VAPA
Caption: Supplementary Table 1

Genes (58): WDR13 VSIG2 WDPCP VWA7 VWF VPS37C VPS9D1 WAS WASL VTI1B WDHD1 WDR20 VWA8 VPS8 WDR24 VPS53 WDR11 WBP2 VWCE VPS37A WBP1L VTCN1 WDR1 WARS1 WASF2 VPS52 VSNL1 VRK3 VPS45 VPS37D WAC WDFY2 VWA5A VPS37B WBP11 VSIG4 WDFY1 WASF3 VPS4A WDR18 VWA5B1 VSIG1 VSIG10 WBP1 VTA1 VRK1 WBP2NL VSTM2L VWA1 VRK2 VPS4B WASF1 VPS41 VPS39 WDR12 WDR19 VPS54 VPS51
Column: j_biol-2022-0528-S1.pdf-183-VPS36
Caption: Supplementary Table 1

Genes (58): WDR6 WDR82 WDR73 WDR53 WDR55 WDR5B DYNC2I1 WFS1 WNK4 WDR27 WFDC10B WDR48 WDR86 WDR54 WDR33 WDR62 WDR83 WDR3 WNK1 WLS WDR7 WIPF1 WDTC1 WDR36 WEE1 WIPI1 WDR81 WNT16 DYNC2I2 WFIKKN2 WNK2 WDR89 WDR91 WFDC1 WDR4 WDR44 WFDC2 WIPF3 WDR83OS SKIC8 WDR77 WHAMM WDR46 WDR59 WDR41 WDR45B DNAAF10 WDR5 WNT11 WDR70 WNT10A WNT10B WDR90 WDR26 WDR75 NTAQ1 WNT2B WDR31
Column: j_biol-2022-0528-S1.pdf-184-WDR25
Caption: Supplementary Table 1

Genes (58): WWC1 YES1 WNT5B XRCC3 XPO5 XPO1 XK WSB2 YARS1 XIAP YBX1 XPC WWTR1 XRCC6 XRCC5 XPNPEP1 XRCC4 WWOX WNT4 YDJC YEATS4 XPO4 WNT9A XPR1 YAP1 WSB1 XPOT XCR1 XPNPEP3 WNT7B YAF2 XKR8 WNT9B XAB2 XPO6 WWP1 WWC3 YARS2 YBEY WWP2 XRN1 XRCC1 XAF1 WRN WWC2 XYLT2 WNT5A WRAP73 XDH WRAP53 XXYLT1 YBX2 YEATS2 WTIP XYLT1 YBX3 WRNIP1 XPNPEP2
Column: j_biol-2022-0528-S1.pdf-185-WNT3
Caption: Supplementary Table 1

Genes (58): ZBP1 YTHDC1 YIPF6 ZBTB3 YTHDF1 ZBTB14 YTHDF2 YWHAB ZBTB1 ZBTB38 ZBTB25 YY1AP1 ZBTB17 ZBTB12 ZBTB26 YPEL3 ZBTB4 YPEL2 ZBED6 YJEFN3 YIPF2 ZBBX ZBTB24 ZBED5 ZBED1 ZAP70 YPEL1 ZBTB11 YIPF5 YOD1 ZBTB40 YTHDF3 ZBTB21 ZBTB32 YIPF1 YIPF3 ZBTB37 ZBED8 YPEL4 YWHAZ YWHAH ZBTB10 YPEL5 ZBTB16 YWHAG YY2 YRDC ZBTB18 YWHAQ ZBTB2 ZBED4 YWHAE ZBTB39 YTHDC2 YME1L1 YY1 ZBTB20 ZBTB33
Column: j_biol-2022-0528-S1.pdf-186-YIF1A
Caption: Supplementary Table 1

Genes (58): ZC3H12B ZEB2 ZBTB5 ZDHHC5 ZBTB45 ZEB1 ZFAND1 ZDHHC18 ZDHHC2 ZDHHC8 ZC3HAV1L ZCCHC2 ZDHHC24 ZFAND2A ZDHHC13 ZBTB49 ZDHHC16 ZCCHC17 ZCCHC3 ZDHHC20 ZDHHC12 ZBTB48 ZBTB44 ZCCHC7 ZCWPW1 ZC3H15 ZC3H6 ZC3H10 ZC3H12A ZC3H3 ZCCHC24 ZCWPW2 ZCCHC8 TSLIG1 ZC2HC1A ZDHHC14 ZC2HC1C ZDHHC17 ZC3H8 ZBTB46 ZDHHC19 ZC3HAV1 ZDHHC4 ZCCHC10 ZCCHC9 ZDHHC23 ZC3HC1 ZC3H14 ZBTB7A ZER1 ZDHHC11 ZDHHC3 ZDHHC6 ZCCHC14 ZDHHC21 ZDHHC9 ZDHHC1 ZBTB47
Column: j_biol-2022-0528-S1.pdf-187-ZBTB43
Caption: Supplementary Table 1

Genes (58): ZFC3H1 ZFHX4 ZKSCAN2 ZFP41 ZG16B ZMYND12 ZIC5 ZMYM1 ZFPM1 ZMAT5 ZFHX3 ZFR ZFP37 ZFAND3 ZFYVE21 ZMAT1 ZKSCAN4 ZMYND15 ZHX3 ZFYVE26 ZIC2 ZMYM4 ZKSCAN3 ZFAT ZFP91 ZFP30 ZFPL1 ZFP3 ZFP36L1 ZKSCAN1 ZMAT2 ZFAND5 ZIK1 ZFX ZFP90 ZMIZ2 ZGRF1 ZMIZ1 ZMPSTE24 ZFP82 ZKSCAN5 ZFAND4 ZFP64 ZMYM6 ZFYVE16 ZMYND11 ZFYVE19 ZHX1 ZHX2 ZFYVE28 ZFPM2 ZFP2 ZKSCAN8 ZFY ZMYM5 ZMAT3 ZFP14 ZFP36L2
Column: j_biol-2022-0528-S1.pdf-188-ZFAND2B
Caption: Supplementary Table 1

Genes (58): ZNF135 ZNF213 ZNF212 ZNF217 ZNF235 ZNF124 ZNF100 ZNF227 ZNF236 ZNF142 ZNF224 ZNF16 ZNF160 ZNF165 ZNF177 ZNF20 ZNF197 ZNF121 ZNF22 ZNF225 ZNF234 ZNF2 ZBTB35 ZNF184 ZNF195 ZNF23 ZNF18 ZNF107 ZNF25 ZNF175 ZNF215 ZNF106 ZNF134 ZNF143 ZNF202 ZNF226 ZNF140 ZNF182 ZNF146 ZNF169 ZNF207 ZNF239 ZNF155 ZNF189 ZNF248 ZNF24 ZNF132 ZNF211 ZNF10 ZNF101 ZNF232 ZNF133 ZNF222 ZNF148 ZNF219 ZNF205 ZNF136 ZMYND8
Column: j_biol-2022-0528-S1.pdf-189-ZMYND19
Caption: Supplementary Table 1

Genes (58): ZNF343 ZNF37A ZNF341 ZNF367 ZNF26 ZNF277 ZNF329 ZNF300 ZNF268 ZNF263 ZNF275 ZNF284 ZNF346 ZNF385A ZNF350 ZNF365 ZNF383 ZNF322 ZNF33B ZNF260 ZNF280B ZNF302 ZNF324B ZNF253 ZNF331 ZNF35 ZNF285 ZNF333 ZNF358 ZNF354B ZNF32 ZNF320 ZNF287 ZNF256 ZNF337 ZNF296 ZNF385C ZNF362 ZNF274 ZNF382 NOAZFP ZNF366 ZNF324 ZNF326 ZNF280D ZNF280C ZNF33A ZNF266 ZNF317 ZNF264 ZNF276 ZNF286A ZNF3 ZNF34 ZNF335 ZNF347 ZNF319 ZNF30
Column: j_biol-2022-0528-S1.pdf-190-ZNF250
Caption: Supplementary Table 1

Genes (58): ZNF528 ZNF513 ZNF428 ZNF438 ZNF473 ZNF407 ZNF432 ZNF503 ZNF460 ZNF470 ZNF426 ZNF518A ZNF442 ZNF500 ZNF419 ZNF511 ZNF423 ZNF480 ZNF414 ZNF517 ZNF416 ZNF483 ZNF524 ZNF41 ZNF398 ZNF395 ZNF502 ZNF418 ZNF408 ZNF526 ZNF462 ZNF396 ZNF436 ZNF394 ZNF532 ZNF512B ZNF529 ZNF491 ZNF417 ZNF471 ZNF444 ZNF446 ZNF467 ZNF521 ZNF45 ZNF510 ZNF493 ZNF451 ZNF430 ZNF439 ZNF410 ZNF507 ZNF404 ZNF512 ZNF420 ZNF496 ZNF397 ZNF514
Column: j_biol-2022-0528-S1.pdf-191-ZNF385D
Caption: Supplementary Table 1

Genes (58): ZNF608 ZNF576 ZNF554 ZNF555 ZNF616 ZNF629 ZNF584 ZNF606 ZNF649 ZNF652 ZNF592 ZNF623 ZNF622 ZNF559 ZNF613 ZNF587 ZNF561 ZNF574 ZNF548 ZNF621 ZNF611 ZNF624 ZNF579 ZNF589 ZNF615 ZNF575 ZNF585B ZNF586 ZNF655 ZNF557 ZNF585A ZNF57 ZNF551 ZNF626 ZNF641 ZNF577 ZNF597 ZNF614 ZNF562 ZNF627 ZNF593 ZNF654 ZNF570 ZNF573 ZNF564 ZNF653 ZNF568 ZNF644 ZNF618 ZNF619 ZNF598 ZNF550 ZNF546 ZNF646 ZNF625 ZNF658 ZNF565 ZNF609
Column: j_biol-2022-0528-S1.pdf-192-ZNF540
Caption: Supplementary Table 1

Genes (58): ZNF713 ZNF804A ZNF683 ZNF704 ZNF700 ZNF696 ZNF707 ZNF768 ZNF71 ZNF687 ZNF780B ZNF793 ZNF680 ZNF787 ZNF7 ZNF701 ZNF675 ZNF677 ZNF708 ZNF692 ZNF792 ZNF70 ZNF671 ZNF789 ZNF766 ZNF76 ZNF669 ZNF672 ZNF764 ZNF786 ZNF777 ZNF688 ZNF662 ZNF763 ZNF710 ZNF770 ZNF689 ZNF668 ZNF703 ZNF784 ZNF771 ZNF664 ZNF77 ZNF721 ZNF75D ZNF681 ZNF746 ZNF75A ZNF782 ZNF740 ZNF775 ZNF691 ZNF776 ZNF79 ZNF765 ZNF780A ZNF684 ZNF706
Column: j_biol-2022-0528-S1.pdf-193-ZNF660
Caption: Supplementary Table 1

Genes (46): ZSWIM1 ZNF830 ZWINT ZXDB ZWILCH ZYG11B ZRSR2 ZNF91 ZNHIT2 ZRANB2 ZNF839 ZZEF1 ZNF813 ZSCAN31 ZNF92 ZSCAN5A ZNF821 ZNRF2 ZSCAN16 ZNHIT6 ZSCAN32 ZXDA ZSCAN29 ZPR1 ZNF93 ZSCAN4 ZSCAN10 ZSCAN18 ZNHIT1 ZNF85 ZNHIT3 ZNF831 ZNF81 ZRANB3 ZSCAN2 ZW10 ZNF829 ZSCAN26 ZXDC ZNF827 POLR1H ZSWIM3 ZSWIM8 ZNF83 ZRANB1 ZYX
Column: j_biol-2022-0528-S1.pdf-194-ZNF804B
Caption: Supplementary Table 1

Paper: PMC10350897 (part 3 of 3)
